Gene lists read by software from the paper's tables and supplementary files (Rummagene). Names were converted to human gene symbols, whatever the organism studied; row order is not kept.

Genes (6): GZMK CTSW GNLY GZMA GZMM GZMB
Column: medi-103-e37555-s002.xlsx-Sheet1-Supplementary_Table_S2_The_gene_sets_to_definition_of_cytotoxicity_inflammatory_stress_activating_and_inhibitory_receptors

Genes (11): IL6 CCL2 CCL4 CCL5 CCL3 IL7 IL1B CXCL9 IL18 CXCL10 IL15
Column: medi-103-e37555-s002.xlsx-Sheet1-Unnamed_1

Genes (27): HSP90AB1 HSP90B1 SOCS3 NFKBIA EGR1 SLC2A3 HSPA1B IER2 DUSP1 ZFAND2A UBC CALU FOS HSPH1 HSPA1A HIF1A ZFP36 JUNB NFKBIZ HSP90AA1 FOSB DNAJB1 HSPB1 BAG3 RGS2 ZFP36L1 HSPA6
Column: medi-103-e37555-s002.xlsx-Sheet1-Unnamed_2

Genes (8): KLRK1 NCR1 CRTAM CD160 FCGR3A KIR2DL4 NCR3 KLRC2
Column: medi-103-e37555-s002.xlsx-Sheet1-Unnamed_3

Genes (13): LAG3 CD300A KIR2DL3 TIGIT IL1RAPL1 HAVCR2 KIR3DL2 CD96 SIGLEC7 LILRB1 KIR2DL1 PDCD1 KIR3DL1
Column: medi-103-e37555-s002.xlsx-Sheet1-Unnamed_4

Paper: PMC10977572
